Gene lists read by software from the paper's tables and supplementary files (Rummagene). Names were converted to human gene symbols, whatever the organism studied; row order is not kept.

Genes (43): AOC3 TREM2 SMOC1 ATP6V1F UCHL1 FMR1 FSTL3 UNC5B CBR4 LRP10 DEFA3 CCN6 DEFA5 SCFD1 LMO4 CHI3L1 LIN7A DCP1B MIF FAM20C CDC42BPA FABP9 CNDP1 GALK1 NCAM1 FCN2 NCF2 CPLX1 CUTA SHD GPT WIF1 PTN TPP2 COPS5 TNFRSF14 SIRT2 CDKL2 TNFRSF11B EWSR1 FZD7 C21orf91 PANK3
Column: mmc1.xlsx-Supplementary_Table_1-Unnamed_3; mmc1.xlsx-Supplementary_Table_2-Unnamed_5

Genes (74): THSD7A TRIM72 UCHL1 SHD TNFRSF14 WIF1 TPP2 IGFBP2 PITPNB PANK3 GALK1 CDC42BPA FABP9 ATP6V1F CPLX1 CNDP1 TNFSF8 ACP2 LIN7A INHBA ARPC5 UNC5B DEFA5 FAM110A CDKL2 CASP10 MUSTN1 NCF2 KIR2DS4 PCDHA7 SMOC1 TG LAYN HTR7 FZD7 FAM20C CXCL16 EWSR1 TREM2 AOC3 SNAP25 C3 TMEM132A FMR1 DCP1B CGB3 DEFA3 FSTL3 MIF SCFD1 NCAM1 FBLN5 REG3A CUTA CHI3L1 ANP32B COPS5 LRP10 NPPB NOTCH3 SCGN SPP1 SIRT2 CBR4 TNFRSF11B SERPINA11 CCN6 COL9A1 GPT TAGLN3 C21orf91 PTN FCN2 LMO4
Column: mmc1.xlsx-Supplementary_Table_1-Unnamed_6; mmc1.xlsx-Supplementary_Table_2-Unnamed_8

Genes (5): NTM BST1 OPCML LYPD1 MDGA2
Column: mmc1.xlsx-Supplementary_Table_5-Unnamed_6

Genes (16): AOC3 GALK1 DEFA3 ATP6V1F FAM20C FSTL3 TNFRSF11B CBR4 GPT CPLX1 MIF LIN7A TREM2 TNFRSF14 NCF2 DEFA5
Column: mmc1.xlsx-Supplementary_Table_6-Unnamed_1

Paper: PMC12368291
